Paper: PMC7425054
Gene lists read by software from the paper's tables and supplementary files (Rummagene). Names were converted to human gene symbols, whatever the organism studied; row order is not kept.

Column: 12935_2020_1431_MOESM4_ESM.xlsx-RS4_11-top20_genes_A_I_D_I-Top_20_ranking_regulated_genes
Caption: combined setup (overview in Table 1, a complete listing table in the Additional file **4**)  Additional file 4. xls-file. Additional data of the top-50 regulated pathways and top-20 regulated genes, as well as comparison to existing reference data
Genes (34): AQP5 ASS1 B3GALT1 BATF3 CSTA CTSG DDN EIF5AL1 ELAVL4 FAM81A GABBR2 GDF6 H1-3 H1-4 H2AC12 H2AC14 H2AC16 H2AC4 H2AC7 H2BC14 H2BC17 H3C11 H3C2 H3C7 H3C8 MATN4 NME1-NME2 RNF175 RYK SH3RF3 SLC6A5 SLITRK1 UGT3A2 VSIG2

Column: 12935_2020_1431_MOESM4_ESM.xlsx-RS4_11-top20_genes_A_I_D_I-Unnamed_5
Genes (37): ADHFE1 C10orf71 CACNA1I CD1C CHD5 CREB3L3 CXCL13 DZIP1L ENPP4 F3 FYB1 GPR27 GRAP2 IL1R2 LOXHD1 LPIN3 MATN3 MORC1 MPO OR7A5 OR7C1 OTOGL PKHD1L1 PLEKHH2 PWWP3B SDC2 SEMA5A SHD SLC38A4 SLC5A7 STAB1 TDRD9 TGM2 TMEM51 TMIGD2 ZBTB16 ZSCAN4

Column: 12935_2020_1431_MOESM4_ESM.xlsx-SEM-top20_genes_A_I_D_I-Top_20_ranking_regulated_genes
Genes (28): ACKR3 ADM BLNK CABP1 CAV1 CCL25 CCM2L CYP3A4 DNTT GABBR2 GABRB1 GPR146 H2AC16 H2BC17 H2BC3 H3C1 H4C11 H4C6 ITGA2B JPH2 LRP2 PFKFB4 PPFIA4 PPP1R3G RASAL1 RNF175 STEAP1 TNNT3

Column: 12935_2020_1431_MOESM4_ESM.xlsx-SEM-top20_genes_A_I_D_I-Unnamed_5
Genes (33): ADGRG3 BMP2 CADM2 CHRNA1 CSTA DAPL1 ENPP2 GJA5 KLHDC7B MATN3 OCSTAMP OR7A5 OR7C1 OTOGL PEAR1 PID1 PRF1 PTH1R RAB7B RGS6 RUBCNL SIRPB1 SLC5A7 SMIM3 SPOCK1 ST6GALNAC5 STAB1 STYK1 TDRD9 TMTC1 UGT2B17 VANGL1 ZBTB16

Column: 12935_2020_1431_MOESM4_ESM.xlsx-RS4_11-Additive_pathways_genes-Unnamed_2
Genes (56): ANLN BARD1 CCNE1 CCNE2 CDK2 CDT1 DHFR E2F4 E2F5 FANCG H2AC4 H2AX H2AZ1 KLF6 MAP2K2 MAP2K6 MDM2 MYC POLD3 POLE PRIM1 PSMA1 PSMA2 PSMA3 PSMA4 PSMA5 PSMB1 PSMB2 PSMB3 PSMB5 PSMB6 PSMB7 PSMC3 PSMD1 PSMD10 PSMD11 PSMD12 PSMD3 PSMD7 PSME1 PSME2 PSME3 RBX1 RFC5 RPN1 RPN2 RRM1 RRM2 SKP1 SMARCA2 STRAP SUMO1 UBE2D3 UBE2I UCHL3 UCHL5

Column: 12935_2020_1431_MOESM4_ESM.xlsx-RS4_11-Additive_pathways_genes-Unnamed_4
Genes (17): CCNE1 CCNE2 CDKN1A E2F5 H2AC4 H2AZ1 MAP2K6 PSMA2 PSMA4 PSMB5 PSMB7 PSMD10 PSME1 PSME2 RRM2 UBE2I UCHL3

Column: 12935_2020_1431_MOESM4_ESM.xlsx-SEM-Additive_pathways_genes-Unnamed_2
Genes (226): AKT2 ANLN APAF1 ARX ATF3 BCAS3 BID BIRC3 BRCA1 BUB1 BUB1B BUB3 CASP7 CASP8 CASP9 CCDC88C CCL2 CCNA1 CCNA2 CCNB1 CCNB2 CCNG2 CDC14A CDC20 CDC25A CDC25B CDC25C CDC45 CDC6 CDC7 CDK1 CDK2 CDK4 CDK7 CDK9 CDKN1A CDKN2A CDT1 CEBPB CHEK1 CHEK2 CPT1A CREBBP CTNNB1 CXCL8 CYCS DAB2 DBF4 DDB2 DHFR DLX2 DNMT1 E2F1 E2F6 ECE1 ESPL1 FANCD2 FANCG FN1 FOXM1 GADD45A GATA3 GMNN H2AX H2AZ1 HDAC2 HDAC4 HDAC7 HLTF HMGB2 IKBKB IKBKE IL1B IL1RN IL6ST ITGB1 KIF4A KSR1 LIMK2 LRP5 MAD2L1 MAD2L2 MADD MAP2 MAP2K1 MAP3K14 MAP3K3 MAP4K2 MCM10 MCM2 MCM3 MCM4 MCM5 MCM6 MCM7 MCM8 MSH6 MTOR MYC MYLK NEDD9 NFKB2 NFKBIB NFKBIE NKX3-1 NLK OGT ORC1 ORC6 PAN2 PCNA PHF8 PIK3R1 PIM1 PJA1 PKMYT1 PLCB2 PLK1 PLK4 PMAIP1 POLA1 POLA2 POLD1 POLD2 POLD3 POLE POLE2 POU2F2 PRIM1 PTTG1 RAD1 RAD51 RBBP4 RBBP7 RBL1 RFC1 RFC2 RFC3 RFC4 RFC5 RHPN1 RIPK1 RIPK3 ROCK2 RPA1 RPA3 RPL10A RPL12 RPL13 RPL13A RPL18 RPL18A RPL19 RPL21 RPL26 RPL27 RPL27A RPL28 RPL29 RPL3 RPL30 RPL31 RPL36 RPL37 RPL37A RPL38 RPL7A RPL9 RPLP0 RPLP1 RPLP2 RPS10 RPS11 RPS12 RPS13 RPS14 RPS19 RPS21 RPS23 RPS27 RPS28 RPS3 RPS3A RPS4X RPS5 RPS6 RPS6KA2 RPS7 RRM1 RRM2 SAP30 SCN3B SGSM3 SKI SKIL SKP2 SLC25A4 SMAD3 SMAD7 SMC2 STAT3 STMN1 STX16 SUV39H1 TBL1X TFDP1 TGFB1 TGFB1I1 TGFBR1 THBS1 TNC TNFRSF10B TNFRSF1A TOP2A TP53 TPH2 TTC14 TTK TYMS VAMP2 WEE1 YWHAG YWHAH YWHAQ ZBTB16 ZFYVE16

Column: 12935_2020_1431_MOESM4_ESM.xlsx-SEM-Additive_pathways_genes-Unnamed_4
Genes (85): AKT2 APAF1 ARX ATF3 BBC3 BCAS3 BIRC3 CASP8 CASP9 CCDC88C CCL2 CCNA1 CCNG2 CDK2 CDK7 CDKN1A CDT1 CEBPB CHEK1 CHEK2 CTNNB1 CXCL8 DDB2 DLX2 E2F1 ECE1 FN1 FOXM1 GADD45A GATA3 HDAC7 HLTF IL1B IL1RN IL6ST ITGB1 KSR1 LIMK2 MAD2L2 MAP2K1 MAP3K8 MAP4K2 MCM2 MCM6 MSH6 MTOR NEDD9 NFKB2 NFKBIB NFKBIE ORC1 PIK3R1 PMAIP1 PRKACB PTTG1 PYGL RAD9A RFC5 RIPK1 RIPK3 ROCK2 RPL13A RPL21 RPL27 RPS26 RPS6KA2 RUNX3 SCN3B SKI SKIL SLC25A4 SMAD3 SMAD7 STAT3 TBL1X TGFB1I1 TGFBR1 THBS1 TNC TNFRSF10B TNFRSF1A TPH2 TTC14 ZBTB16 ZFYVE16

Column: 12935_2020_1431_MOESM4_ESM.xlsx-Comparison_Kruth_et_al-Unnamed_1
Genes (15): BCL2 BCL2L11 BCL6 BTK CD79B CSK CXCR4 FYN IL7R ITGA4 KLF13 PIK3C2B PIK3CD PIK3R2 ZBTB16

Column: 12935_2020_1431_MOESM5_ESM.docx-1-Name
Caption: AKT, BTK, mTOR, and PI3K proteins being affected by the treatment (see Additional file **5**)  Additional file 5. pathway_components. Abstract of the WNT and BCR signaling pathway and the components
Genes (6): AKT1 BTK PIK3AP1 PIK3CG PIK3R1 PIK3R2
